Gene lists read by software from the paper's tables and supplementary files (Rummagene). Names were converted to human gene symbols, whatever the organism studied; row order is not kept.

Genes (108): ALOX15, CAMK2A, CAMK2B, CAMK2D, CAMK2G, CAPN1, CAPN2, CHMP1B, CHMP2A, CHMP2B, CHMP3, CHMP4A, CHMP4C, CHMP5, CHMP6, CHMP7, CRTAM, CYBB, DCD, EIF2AK2, ERH, FAF1, FTH1, FTL, GLTP, GLUD1, GLUD2, GLUL, GOLGA3, GTF3C3, H2AB1, H2AB3, H2AC1, H2AC11, H2AC13, H2AC14, H2AC15, H2AC16, H2AC17, H2AC18, H2AC19, H2AC20, H2AC21, H2AC25, H2AC4, H2AC6, H2AC7, H2AC8, H2AJ, H2AX, H2AZ1, H2AZ2, HEMGN, IFNA1, IFNA10, IFNA13, IFNA14, IFNA16, IFNA17, IFNA2, IFNA21, IFNA4, IFNA5, IFNA6, IFNA7, IFNA8, IFNAR1, IFNAR2, IFNGR1, IFNGR2, IL1B, IL33, IRF9, JAK2, JAK3, JMJD7-PLA2G4B, LIMCH1, MACROH2A1, MACROH2A2, MAPK10, MAPK9, PLA2G4A, PLA2G4B, PLA2G4C, PLA2G4D, PLA2G4E, PLA2G4F, PPID, PYGB, PYGL, RNF103-CHMP3, SLC25A31, SLC25A4, SMPD1, SPATA2L, STAT1, STAT2, STAT4, STAT5A, STAT5B, STAT6, TICAM2, TYK2, USP21, VDAC1, VDAC3, VPS4A, VPS4B
Column: 12885_2025_13439_MOESM1_ESM.docx-1-Table_2_List_of_gene_symbol_of_NRGs

Genes (108): ADAR, AIFM1, AIM2, AREL1, BAX, BCL2, BID, BIRC2, BIRC3, BRD4, CASP1, CASP6, CASP8, CD274, CFLAR, CHMP1A, CHMP4B, CTSB, CXCL5, CYLD, DAPK1, DNM1L, EZH2, FADD, FAS, FASLG, FKBP1A, GJB1, GSK3B, H2AB2, H2AC12, HMGB1, HSP90AA1, HSP90AB1, IFNB1, IFNG, IKBKB, IL1A, IPMK, ITPK1, JAK1, JUN, KLHDC10, MAP3K7, MAPK14, MAPK8, MEFV, MGA, MLF2, MLKL, MYC, MYD88, NFE2L2, NFKB1, NLRP3, NUDT21, OTUD4, PARP1, PELI1, PGAM5, PGLYRP1, PNN, PPIA, PPP6C, PTGES3, PYCARD, PYGM, RB1, RBCK1, RIPK1, RIPK3, RNF31, RPS27L, SEC16A, SERTAD1, SFTPA1, SHARPIN, SIRT2, SIRT3, SLC25A5, SLC25A6, SPATA2, SQSTM1, SRP14, STAT3, STING1, TICAM1, TLR3, TLR4, TNF, TNFAIP3, TNFRSF10A, TNFRSF10B, TNFRSF1A, TNFSF10, TNIP1, TNIP3, TP53, TRADD, TRAF2, TRAF5, TRAF6, TRPM7, UCHL1, UVRAG, VDAC2, XIAP, ZBP1
Column: 12885_2025_13439_MOESM1_ESM.docx-1-Table_2_List_of_gene_symbol_of_NRGs_1

Genes (108): ADAM17, AIFM2, AKNA, ANGPT2, ANXA1, ATG5, AURKA, AURKC, AVEN, AXL, BBC3, BCL2L1, BMI1, C5, C6, C7, C9, CASP10, CASP2, CD40LG, CD74, CDC37, CDC7, CDK9, CERK, CGAS, CHTOP, CYP3A4, DIABLO, EGR1, ESR2, FASN, FLOT1, FLOT2, FMR1, FNDC4, FNDC5, FPR1, GNLY, GSDMD, GSK3A, HGF, HNRNPA1, HSPA5, HTRA2, IAH1, IDO1, IL37, KIAA1191, KL, MERTK, METTL3, MIF, MKRN1, MTX1, MTX2, MYH9, NAT1, NAT2, NFKBIA, NGFR, NOX4, OPA1, OTULIN, PAK1, PANX1, PDCD6IP, PITPNA, PLK1, PPP1R3G, PRKAA1, PRKAA2, PRKN, PTEN, RALBP1, RCN1, RELA, SACK1D, SGK1, SIRPA, SIRT5, SIRT6, SLC25A37, SLC39A7, SMN1, SMN2, SOAT1, SP1, SRC, SRSF10, STUB1, TANC2, TIMM50, TNFRSF21, TNFSF12, TP53I3, TRAFD1, TRIM72, TRPC6, TXN, TYRO3, UBE2H, UHRF1, USP22, VBP1, ZFP91, ZNF146, ZNF7
Column: 12885_2025_13439_MOESM1_ESM.docx-1-Table_2_List_of_gene_symbol_of_NRGs_2

Genes (108): ACHE, ACTB, ACVR1B, AFP, AGFG1, AHRR, APC, BDNF, BECN1, BNIP3, BRAF, BRAP, BUB1B, C20orf204, CAD, CALM1, CALM2, CALM3, CASP3, CASP7, CBL, CCL2, CDK1, CDKN2A, CHL1, CHUK, CLEC7A, CTSD, CTSH, CTSL, CTSS, CXCL1, DIRAS3, DPEP1, DRD2, DSTYK, EGFR, EIF2A, EIF2AK3, EPAS1, FAP, FLNC, FLT3, G6PD, GJA1, GPX4, GSN, H1-5, HIF1A, HMOX1, HPRT1, HRNR, HSPA4, HSPA8, HSPBAP1, ID1, IDH1, IDH2, IKBKE, IKBKG, IRAK1, KCTD5, KEAP1, KIF11, KRT18, LAMP2, LRRC59, MAPK1, MAPK3, MIB2, MMP13, MPRIP, MTOR, NFAT5, NPM1, NQO1, OGT, PADI4, PIKFYVE, PKM, RARA, RARG, RIGI, SERBP1, SNCA, SOX17, SYVN1, TAB1, TAB2, TAB3, TARDBP, TBK1, TGFBR1, TLE6, TNFRSF25, TNIP2, TP63, TRIM24, TRIM28, UBC, UBL4A, UBR2, VCP, VIL1, VIM, XBP1, XRCC1, ZKSCAN4
Column: 12885_2025_13439_MOESM1_ESM.docx-1-Table_2_List_of_gene_symbol_of_NRGs_3

Genes (108): ACTC1, AFG3L2, AHR, AHSG, AKAP8L, APOOL, ARHGEF2, ASIC1, ATF4, ATP2A1, BAP1, CADM1, CASP4, CASP9, CCT5, CEP44, CLTC, COPB2, CUL3, DDX3X, DDX5, EEF2, EIF4EBP1, ELP1, EMD, FLII, FUS, HNRNPA2B1, HPSE, HSPA1A, HSPA9, HSPD1, IL4, IRF3, KLF6, KRT1, KRT14, KRT19, KRT5, KRT6A, KRT8, LEF1, LGALS3, LRP1, LTBP1, MAP1B, MAPKAPK2, MYH14, MYO5A, MYO6, NFS1, NOD2, NRIP1, NUCLEOLIN, NUP214, OTUD1, PABPN1, PALMD, PARK7, PFKL, PINK1, PKP2, PPP1CB, PPP1R12C, PRDX1, PRPS1, PRSS1, PSMA3, PTPN6, RAD23B, RANBP2, RIPK2, RPL11, RPL15, RPL35, RPL5, RPS10, RPS19, S100A10, S100A4, SKP2, SLC16A1, SLC25A1, SLC25A13, STXBP1, TET2, TNFRSF1B, TNNT2, TPM1, TPM2, TPM3, TRAF3, TSC2, TUBA1B, TUBA4A, TUBB4A, TUBB4B, TUFM, UBE2D3, UBE2L3, UGDH, ULK1, UTP11, XRCC5, XRCC6, YWHAE, YWHAG, ZSCAN20
Column: 12885_2025_13439_MOESM1_ESM.docx-1-Table_2_List_of_gene_symbol_of_NRGs_4

Genes (108): ADAMTSL4, AGO2, AP2B1, AP2S1, ATAD3A, BAG2, BANF1, BCLAF1, BNIP3L, CALU, CAPN7, CAPZA1, CCNT1, CCT3, CCT6A, CCT8, CNBP, COPA, COXFA4, CPSF3, CTAG2, CUL4A, DDX17, DNAJA1, DYNLL1, EEF1A1, EIF4B, ELAVL1, FIP1L1, GBE1, H1-10, H2BC12, HNRNPF, HNRNPH1, HNRNPL, HNRNPU, IGF2BP3, IL24, IQSEC1, IVNS1ABP, KRT10, KRT16, KRT2, KRT7, KRT9, LGALS1, LITAF, MYO1C, NME8, NSUN2, OPTN, PABPC1, PAWR, PCBP1, PCM1, PDIA4, PDLIM7, PGAM4, PLEC, PNKD, PPM1B, PRPF8, RBMX, RNGTT, RPL10A, RPL12, RPL13, RPL22, RPL26, RPL27, RPL3, RPL39, RPL4, RPL7, RPL7A, RPS12, RPS13, RPS14, RPS16, RPS17, RPS20, RPS23, RPS24, RPS26, RPS27, RPS29, RPS3, RPS6, S100A6, SFPQ, SLC25A10, SLC30A9, SNRPE, SP6, SRSF1, SRSF9, SSBP1, STK38, SVIL, TANK, TCOF1, TCP1, TMEM44, TNFRSF8, TUBA1C, TUBB6, UBAP2, XRN2
Column: 12885_2025_13439_MOESM1_ESM.docx-1-Table_2_List_of_gene_symbol_of_NRGs_5

Genes (108): ADRM1, ALYREF, AMBRA1, ANO10, ATP5F1C, ATXN2L, CALML5, CARD6, CDC42BPG, CEP170, CHCHD4, CLINT1, COPS2, CPSF2, CPSF6, DNAJA2, ESYT2, FAF2, G3BP2, GCC2, GOSR1, GSDME, H1-2, HELQ, HNRNPH3, HNRNPM, HOOK1, HSPA1B, IGF2BP1, KHDRBS1, KRT86, LACTB, LARP1, LRRFIP2, LZTS3, MAIP1, MAP1LC3A, MPP1, MRPS12, MVP, MYCBP, MYL12A, MYL6, MYL6B, MYO1B, MYO1D, OBI1, PDIA6, PKP3, PLEKHA5, POF1B, PREB, PRPF40A, PSMC4, RAI14, RBM14, RBM14-RBM4, RBM25, RCC2, RFWD3, RHOXF2, RIOK1, RPL13A, RPL17, RPL23, RPL23A, RPL28, RPL29, RPL34, RPL38, RPL6, RPL9, RPLP1, RPLP2, RPS18, RPS25, RPS4X, RPS8, SCYL2, SF1, SNRPF, SRRM2, SRSF3, SRSF4, SRSF6, SRSF7, SYNCRIP, THRAP3, TMEM165, TMEM263, TMOD3, TNRC6B, TPM4, TRA2A, TRA2B, TRIP6, TWF1, TXNIP, WDR77, WRNIP1, YBX1, YTHDC1, ZAN, ZC3HAV1, ZFP36, ZNF217, ZNF24, ZNF391
Column: 12885_2025_13439_MOESM1_ESM.docx-1-Table_2_List_of_gene_symbol_of_NRGs_6

Genes (7): CTSS, GAPDH, NFKB1, PARP1, PYGL, SLC25A5, ZNF217
Column: 12885_2025_13439_MOESM1_ESM.docx-2-Gene

Genes (6): CTSS, NFKB1, PARP1, PYGL, SLC25A5, ZNF217
Column: 12885_2025_13439_MOESM1_ESM.docx-5-mRNA; 12885_2025_13439_MOESM1_ESM.docx-6-mRNA

Genes (55): AR, ARNT, BRD2, BRD4, CDK8, CDK9, CEBPA, CEBPB, CREBBP, CTCF, EGR1, ELF1, EP300, ERG, ESR1, ETS1, ETV1, FLI1, FOSL1, FOSL2, FOXA1, FOXA2, GABPA, GATA1, GATA3, GRHL2, HDAC1, HNF4A, HOXB13, IRF1, JUN, JUND, MAFK, MAX, MAZ, MED12, NFIC, NR2F2, PGR, POLR2A, RAD21, RXRA, SMARCA4, SMARCC1, SMC3, SP1, SPI1, STAG1, TCF12, TEAD4, TP63, USF1, USF2, YY1, ZNF384
Column: 12885_2025_13439_MOESM1_ESM.docx-6-TF

Paper: PMC11727709
